Paper: PMC12629821
Gene lists read by software from the paper's tables and supplementary files (Rummagene). Names were converted to human gene symbols, whatever the organism studied; row order is not kept.

Column: mmc1.pdf-9-AKT2; mmc2.pdf-31-AKT2
Genes (31): IL6 AURKA EPHA7 ESR1 FOXA1 CD86 BCL2L1 HAMP GREM1 KDR KRAS GATA2 MAPK3 BMP2 FANCC LYN MMP7 MET BTK FBXW7 NFE2L2 IFNGR1 DICER1 NUP93 ARAF FGFR1 PAX5 CCND2 IRS2 MYOD1 MTOR

Column: mmc1.pdf-10-PDCD1; mmc2.pdf-32-PDCD1
Genes (17): SDHAF2 XRCC4 RAF1 QKI RET STAT4 PIK3C2B SMAD4 TCF7L2 ROS1 SOX2 PLCG2 PRKN TRAF3 UMPS PPP2R2A SF3B1

Column: mmc1.pdf-10-PDGFRB; mmc2.pdf-32-PDGFRB
Genes (15): ZBTB2 WT1 SMO RPTOR SPTA1 PREX2 SLC47A1 RAD51 PNRC1 RASAL1 RICTOR SUZ12 TSC2 PTEN TET2

Column: mmc1.pdf-10-PDPK1; mmc2.pdf-32-PDPK1
Genes (16): PRKACA SOCS1 XPO1 RAD51C TAF1 POLE PTPN11 RIT1 SRSF2 TXNRD2 RBM10 SLIT2 RUNX1 ZNF217 TOP1 TGFB1

Column: mmc1.pdf-10-PGR; mmc2.pdf-32-PGR
Genes (17): PPARG TIGIT PTTG1 SOX10 RNF43 U2AF1 TBX3 SMAD2 RECQL4 PIK3R2 PRKCI TP53 SETBP1 RAD52 XRCC2 ZNRF3 STAG2

Column: mmc1.pdf-12-AGGF1; mmc2.pdf-34-AGGF1
Genes (17): HEY1 SCYL3 SIL1 PAPSS1 CEP85L PGAP3 ERG CNTRL EIF1 GIT2 F11 MET LMNA CBX5 FGFR4 REG4 NTRK1

Column: mmc1.pdf-12-AGK; mmc2.pdf-34-AGK
Genes (17): MYRIP CCAR2 PHC3 GKAP1 HIP1 ATG7 DDX21 NTRK2 BRAF PAWR CEP89 RET SDC4 ERLIN2 FILIP1 OGA F11R

Column: mmc1.pdf-12-AGTRAP; mmc2.pdf-34-AGTRAP
Genes (19): AP1M1 MKRN1 NTRK3 SEC22B PPP1R1B PHF12 CHTOP FIP1L1 MZT1 BTBD1 RNF130 QKI ATIC LRRC71 DGCR2 GLOD4 ERP44 PAX8 CCDC18

Column: mmc1.pdf-13-SLC3A2; mmc2.pdf-35-SLC3A2
Genes (7): ZCCHC8 SSX1 TRIM27 TP73 TACC1 TFE3 VOPP1

Column: mmc1.pdf-13-SLC43A_2; mmc2.pdf-35-SLC43A_2
Genes (6): TRIM33 VSTM2A TACC2 ZMYM2 SSX2 TFG

Column: mmc1.pdf-13-SLMAP; mmc2.pdf-35-SLMAP
Genes (7): TPM1 WAC ST7 TRIM63 TLCD2 TACC3 ZMYM4

Column: mmc1.pdf-13-SND1; mmc2.pdf-35-SND1
Genes (7): STARD3 ZNF34 TLE4 TANK WDCP TPM3 TXLNA

Column: mmc1.pdf-13-SORBS1; mmc2.pdf-35-SORBS1
Genes (7): TLE5 STAT3 TATDN1 ZNF485 TPM4 WIPF2 USP10

Column: mmc1.pdf-13-SPECC1_L; mmc2.pdf-35-SPECC1_L
Genes (5): XXYLT1 TRAF1 STK26 TBC1D1 UST

Column: mmc1.pdf-13-SQSTM1; mmc2.pdf-35-SQSTM1
Genes (5): STMN2 YWHAE TBC1D2 VCAN TRAF2

Column: mmc1.pdf-13-SSBP2; mmc2.pdf-35-SSBP2
Genes (5): VIM TEAD2 TP53 TRIM24 STRN3
